Gene lists read by software from the paper's tables and supplementary files (Rummagene). Names were converted to human gene symbols, whatever the organism studied; row order is not kept.

Genes (8): ASXL1, COL4A5, APOD, INF2, PDSS2, RBBP7, NSUN6, HTR7
Column: med-2024-1072.nxml-Table_3-Name

Paper: PMC11500533
